Paper: PMC11422215
Source: Rummagene, which extracts columns of genes from supplementary tables. Genes are given as human symbols even where the study used another organism, and not in the table's order.

Column: Table1.xlsx-IgG-Case_1_pre_Name
Genes (96): ABRAXAS2, ACBD6, ANKRD45, ANXA11, ATP5F1B, BCCIP, BRD9, CAMK4, CAMKK2, CASQ2, CCDC97, CEP43, CHCHD4, CNDP2, DGCR8, DMD, DNAAF11, EGFR, EIF5, EPB41L1, ERMN, EYA1, FAM131C, FRG1, GCNA, GTF2I, HAS3, HAUS6, HNMT, HRAS, HSF2, HSPD1, IFNA1, IL1A, KCMF1, KCNA4, KIF9, KIR2DL3, LARP7, LAT, LDB1, LDB2, LILRB2, LIMCH1, LRATD1, LRPPRC, LSM5, LZTFL1, MAP3K7, MAPK1IP1L, MAPK8IP2, MEA1, MEF2A, MTERF3, NBR1, NECAP2, NFIB, NIBAN1, NINJ1, NUDT6, PBK, PDCD1, PDIA2, PGCKA1, PLD3, PLEKHA8, PLRG1, PMEPA1, PRCC, PRELID1, PRRT2, RAP1GDS1, RBPJ, RNF220, RTN4, SCIN, SCYL3, SELL, SEMA6C, SGIP1, SH3GL1, SORBS1, SPACA7, SPSB2, SRPK2, STAM, STK31, TCHHL1, TLE5, UBA5, UBE2R2, UBE3A, ZCCHC7, ZCRB1, ZFAND4, ZNF385C

Column: Table1.xlsx-IgG-Case_1_post_Name
Genes (100): ABRAXAS2, ACBD6, AKAP8, ANKRD45, ANXA11, AP1B1, ATP5F1B, BCCIP, BRD9, CAMK4, CAMKK2, CASQ2, CCDC97, CEP43, CHCHD4, CNDP2, DGCR8, DNAAF11, ECE1, EGFR, EIF4EBP3, EIF5, ERMN, EYA1, FRG1, GCNA, GTF2I, HAS3, HAUS6, HNMT, HRAS, HSF2, HSPD1, IFNA1, KCMF1, KCNA4, KCNAB2, KIF9, KIR2DL3, LARP7, LAT, LDB1, LDB2, LILRB2, LIMCH1, LRATD1, LRPPRC, LSM5, LZTFL1, MAP3K7, MAPK1IP1L, MAPK8IP2, MEA1, MEF2A, MTERF3, NBR1, NECAP2, NFIB, NIBAN1, NINJ1, PDCD1, PDIA2, PEX19, PGCKA1, PLD3, PLEKHA8, PLRG1, PMEPA1, PRCC, PRELID1, PRRT2, RAP1GDS1, RBPJ, RND2, RNF220, RTN4, SCIN, SCYL3, SELL, SEMA6C, SF3A3, SGIP1, SH3GL1, SORBS1, SPACA7, SPP1, SPSB2, SRPK2, STAM, STK31, SUFU, TCHHL1, TLE5, UBA5, UBE2R2, UBE3A, ZCCHC7, ZCRB1, ZFAND4, ZNF385C

Column: Table1.xlsx-IgG-Case_2_pre_Name
Genes (258): A2ML1, AGO1, AGO2, AHSA1, ANAPC15, ANKRD17, AQP1, AQP5, ARHGEF16, ARMH4, ARRB1, ARRB2, ASAP2, ATG4B, ATP1B3, ATP4B, ATXN3, B3GNT7, B4GALT3, BACH2, BCKDHB, BEAN1, BEX3, BID, BLOC1S4, BPGM, C16orf54, C1orf162, CACUL1, CAVIN2, CBLB, CD2BP2, CD6, CD84, CDC37L1, CDC42, CDH6, CDIPT, CFHR5, CLEC14A, CLEC7A, CMTM6, CMTM7, COX5B, CRAT, CREB3L1, CTRL, DBNDD1, DCBLD2, DCTN2, DDX4, DDX53, DIRAS1, DLG3, DLG4, DSG1, DYNAP, ECE1, ECHDC1, ECSCR, EDIL3, EEA1, EEF2K, EGFR, EIF4ENIF1, ELFN2, ELMOD1, ELN, EMCN, EML1, EMP3, ENTR1, ERMN, ERP27, ERVFRD-1, FAF1, FAM234A, FAM43A, FAM9C, FBXO2, FCRL2, FTH1, FTL, FUCA2, FUT6, FYTTD1, GALNTL6, GCSAML, GET3, GGA3, GGT6, GIMAP7, GLOD4, GOLPH3, GSTA1, GSTM3, GSTM4, GSTO1, H2BC1, HAT1, HAUS1, HMGN5, HRAS, IDH3A, IFT81, IL33R, IL7, ILRUN, ING3, INPP5A, ISCU, IST1, KCNAB2, KEAP1, KIFC3, KLHDC3, KLK14, KRAS, LAPTM4A, LAT, LDLRAD4, LDOC1, LILRB2, LIMCH1, LIMS1, LRRC4C, MAG, MAL, MAL2, MALL, MAP2, MARCKSL1, MBD3, MCEE, MFGE8, MGAT3, MGLL, MLIP, MRAS, MRFAP1L1, MTERF4, MUC15, MUCL1, NAPG, NAT9, NDOR1, NDUFS6, NID2, NINJ1, NME4, NOL3, NSG1, OLIG2, ORAI3, P2RX4, PAFAH1B2, PAG1, PALM2AKAP2, PAM16, PARP11, PCMTD1, PCP2, PLCXD1, PLEKHA3, PLEKHA8, PLEKHJ1, PLP2, PMAIP1, PMEPA1, POTEB, POTEE, PPM1G, PPP2R3C, PRDX3, PRKD2, PRLR, PRPH2, PRRG1, PRRG2, PRRT2, PSMC3, PSMD4, PTP4A1, PVR, RAB2B, RAB34, RAB5A, RABEP2, RABEPK, RAC1, RAC3, RALA, RAP1GDS1, RASGRP3, RBPJ, RCN3, REM1, RGS10, RGS16, RGS4, RGS5, RHEB, RHOD, RHOG, RHOJ, RHOQ, RND1, RND2, RND3, RUNDC3B, SART3, SERTM1, SET, SFT2D2, SGCD, SGCE, SGIP1, SH3BGR, SIGLEC8, SLAMF6, SLC16A4, SLC30A4, SLC48A1, SNX2, SORBS2, SPOCK1, SPRR4, SRARP, SSBP1, SSNA1, ST6GALNAC6, STIP1, STMN4, STX10, STX12, SUMO3, TAF6, TANK, TEX264, TGS1, THEM4, TIRAP, TMCO2, TMEM185B, TMEM243, TMEM44, TP53, TRIM21, TRIM69, TSN, TTLL2, UBL7, VAMP4, VPS35L, VWA5A, WAS, WTAP, ZBTB7C

Column: Table1.xlsx-IgG-Case_2_post_Name
Genes (217): A2ML1, AGO1, AGO2, AHSA1, ANAPC15, AQP5, ARHGEF16, ARMH4, ARRB1, ARRB2, ASAP2, ATG4B, ATP1B3, ATP4B, ATXN3, B3GNT3, B3GNT7, B4GALT3, BACH2, BCKDHB, BCL7A, BEAN1, BEX3, BID, BLOC1S4, C16orf54, C1orf162, C3orf52, CACUL1, CAVIN2, CBLB, CD244, CD2BP2, CD6, CD84, CDC37L1, CDC42, CDH6, CDIPT, CFHR5, CMTM6, CMTM7, CRAT, CREB3L1, DBNDD1, DCBLD2, DCTN2, DDX53, DLG4, DNAJB6, DOK6, DYNAP, ECE1, ECHDC1, EDIL3, EGFR, EIF4ENIF1, ELFN2, EMCN, EML1, ENTR1, ERMN, ERP27, ERVFRD-1, FAF1, FAM234A, FCRL2, FTH1, FUT6, FYTTD1, GCSAML, GET3, GGA3, GGT6, GIMAP7, GLOD4, GRPEL1, GSTA1, GSTM4, GSTO1, H2BC1, HAT1, HAUS1, HMGN5, HRAS, IDH3A, IL33R, IL7, ILRUN, ING3, INPP5A, ISCU, IST1, KCNAB2, KEAP1, KLHDC3, KLK14, KRAS, LAT, LDLRAD4, LDOC1, LILRB2, LIMCH1, LIMS1, LRRC4C, MAG, MAL, MAL2, MALL, MARCKSL1, MFGE8, MGAT3, MLIP, MRAS, MUC15, MUCL1, NAPG, NAT9, NDOR1, NDUFS6, NID2, NINJ1, NME4, NOL3, NSG1, OLIG2, ORAI3, P2RX4, PAFAH1B2, PAG1, PARP11, PCP2, PEA15, PELI2, PLCXD1, PLEKHA3, PLEKHA8, PLEKHJ1, PLP2, PMAIP1, PMEPA1, POTEB, POTEE, PPM1G, PPP2R3C, PRDX3, PRLR, PRMT6, PRPH2, PRRG1, PRRG2, PRRT2, PSMC3, PSMD4, PTP4A1, PVR, PYURF, RAB34, RAB5A, RABEP2, RABEPK, RAC3, RALA, RAP1GDS1, RASGRP3, RBPJ, RCN3, REM1, RGS10, RGS16, RGS4, RHEB, RHOD, RHOG, RHOJ, RND1, RND2, RND3, RUNDC3B, SART3, SCHIP1, SEMA6D, SERTM1, SFT2D2, SGCD, SGCE, SGIP1, SH3BGR, SIGLEC8, SLAMF6, SNX2, SRARP, SSBP1, SSNA1, ST6GALNAC6, STIP1, STX10, STX12, SUMO3, TAF6, TANK, TEX264, TGS1, THEM4, TIRAP, TMCO2, TMEM185B, TMEM243, TMEM44, TMPRSS2, TP53, TRIM21, TRIM69, VAMP4, VPS35L, VWA5A, WAS

Column: Table1.xlsx-IgG-Case_3_pre_Name
Genes (122): A2ML1, ALDH5A1, ANKRD45, ANXA5, ARID3A, ARL4C, ASB9, ATCAY, BCCIP, BTRC, CALB2, CATIP, CCDC184, CCDC89, CCNG1, CDKN3, CFAP36, CFAP43, CIAPIN1, CIMIP4, CNN2, COL6A1, COPE, CPEB3, CREB3L1, CRYZ, CTBP2, CYP20A1, DAB2, DNAJC12, DUSP15, ECE2, EEF2K, EIF3J, EIF4B, EMCN, ESPN, ETFA, FAM153A, FAM81A, FAP, FSBP, GET3, GGA2, GLOD4, GPSM1, GYG2, HCN1, HPS1, IFNA1, IFNA14, IFNA2, IFNA4, IFNA8, IFT38, IL1A, IRAK4, IRF2BP1, KDM3A, LCA5, LIMS1, LRATD1, LRRFIP1, LZTS2, MAK16, MAP9, MED22, MEF2D, MGMT, NAP1L3, NOL4, NRARP, PALM2AKAP2, PDCL, PHYHD1, PLEKHB1, PPA1, PPCS, PPHLN1, PPM1G, PRCC, PRDX1, PRDX2, PRDX3, PRDX4, PRKG1, PRMT7, PRMT8, PROSER2, PTPDC1, PTPN2, PYCR3, RAD54L2, RASSF7, RBPJ, RGS5, RHOBTB1, RNASET2, SAMD11, SDHAF2, SHC1, SKAP2, SPAG8, SRXN1, SST, STAM, STIP1, STRIP1, SYCE1, TBCEL, TESK1, TSNAXIP1, TTC17, TTC32, TXLNA, TXNDC15, UBTD2, UBXN1, USP15, VMA21, VPS50, ZNF428

Column: Table1.xlsx-IgG-Case_3_post_Name
Genes (111): A2ML1, ADCY6, ALDH5A1, ANKRD45, ANXA5, ARID3A, ARL4C, ATCAY, BCCIP, CALB2, CATIP, CCDC89, CCNG1, CDKN3, CFAP36, CIAPIN1, CIMIP4, CNN2, COL6A1, COPE, CPEB3, CREB3L1, CTBP2, CYP20A1, CYSRT1, DAB2, DNAJC12, DUSP15, ECE2, EEF2K, EIF3J, EIF4B, EMCN, ESPN, ETFA, FAM153A, FAM81A, FAP, FSCB, GET3, GGA2, GPSM1, GYG2, HIC1, HPS1, IFNA1, IFNA14, IFNA2, IFNA4, IFT38, IL1A, IRAK4, IRF2BP1, KDM3A, LCA5, LIMS1, LRATD1, LRATD2, LRRFIP1, LZTS2, MAK16, MAP9, MED22, MEF2D, MGMT, NRARP, PALM2AKAP2, PHYHD1, PLEKHB1, PPCS, PPHLN1, PPM1G, PRCC, PRDX1, PRDX2, PRDX3, PRDX4, PRKG1, PRMT7, PRMT8, PROSER2, PTPDC1, PTPN2, PYCR3, RAD54L2, RBM12, RBPJ, RGS5, RHOBTB1, RNASET2, RUNDC1, SAMD11, SHC1, SKAP2, SPAG8, SRXN1, SST, STAM, STIP1, STRIP1, SYCE1, TBCEL, TESK1, TTC17, TXNDC15, UBTD2, UBXN1, USP15, VMA21, VPS50, ZNF428

Column: Table2.xlsx-Case_1-Name
Genes (77): ABAT, ANAPC15, ANXA2, AP1B1, APCS, ARHGEF16, ARRDC4, BCL2, C5orf22, CELF1, CENPM, CLDN7, CLEC7A, CNKSR1, CNOT9, CNTD1, COX11, CPA3, CYB5R1, DHX30, EIF4EBP3, EIF4H, ELP5, ERBIN, FABP7, FAXC, FIP1L1, FNDC8, GAB1, HOXB9, HPCAL1, ICAM4, IFT22, ITK, KCTD17, KCTD5, KLRC4, LTAP1, ME3, MKNK1, MS4A3, MXRA8, NELFE, NOL6, NOSTRIN, NOX1, OR2M3, PDS5B, PDZRN4, PEX19, PEX3, PHF1, PPP1R7, RAB5IF, RBM38, RBPMS, RCOR2, RPL13A, SASH3, SLC44A5, SPINT2, SPRR1A, STAU2, SYF2, TAX1BP1, TCP11, TFG, THOC7, TMCC1, TMEM123, TPST2, TXNRD1, VSTM2L, YJU2, ZFP64, ZMPSTE24, ZSCAN18

Column: Table2.xlsx-Case_2-Name
Genes (182): ACD, ACER3, ACP4, ADAMTS19, ADD1, ADRA1D, AGO1, AKAP7, ALDH1L1, ALG2, ALG3, AMN1, ANKRD17, ARHGEF7, ASPH, ATCAY, ATP5IF1, BCKDHB, BKGD, BRD1, BRSK2, BTN2A1, C22orf42, CABS1, CACNA2D4, CAPZA1, CCDC126, CCDC6, CD244, CDK15, CEP290, CFAP36, CGREF1, CHEK2, CIITA, CLDND1, CRACD, CSTA, CT55, CTNNA1, CUL9, DARS2, DCAF8, DDX19B, DDX24, DDX43, DDX47, DDX53, DYNLRB1, EBI3, EMD, ERO1A, EVI2B, EXOSC4, EZR, FAM124B, FGF2, FHIP2B, FN3K, FNDC7, FOXE1, FYB2, GGA1, GNAQ, GNAZ, GOLGA7, GPHRA, GPR135, GTPBP1, GZF1, H1-5, HLA-DMA, HLA-F, HOOK1, HOXB4, HSFX1, HSPB6, IFT38, IGF2BP2, IL36RN, INHBC, INPP5B, INSM2, KCTD10, KERA, KIZ, KRT222, KRTAP5-2, LAMA3, LARP1B, LCE4A, LILRA5, LIMCH1, LIPN, LZTR1, MAL2, MAOA, MBD3L2, MCM8, MIDN, MLIP, MPV17L2, MRGPRD, MRNIP, MRPL55, MRPS12, MTNR1A, MTRF1L, NCKIPSD, NCOR1, NPPA, NSD2, OGFOD3, ORMDL2, PEA15, PGAM1, PHYKPL, PIWIL1, PJA2, PLEKHS1, PNKD, PNP, PPP1R3C, PRKCB, PRKCQ, PRODH2, PRRT1, PTGFR, RAD51, RAF1, RBM23, RBP7, RCL1, RNF113A, RXYLT1, SDS, SGO1, SH3BGR, SHISAL1, SLC13A4, SLC27A6, SLC35E4, SLC40A1, SLCO6A1, SMYD1, SNX9, SORCS2, SP2, SPAG1, SPOCK3, SRSF10, SRSF5, STIP1, SURF6, TBX1, TCOF1, TECRL, TMEM171, TMEM198, TMSB4X, TNNC2, TNS2, TRIM71, TRMT10C, TRMU, TXNDC5, VSIG1, VSIG2, WDR88, WFDC5, WNT8B, WWC1, WWTR1, ZBTB2, ZBTB32, ZDHHC5, ZNF154, ZNF16, ZNF627, ZNF660, ZNF705D, ZSCAN23

Column: Table2.xlsx-Case_3-Name
Genes (20): AKR1D1, COPG1, CRNN, DGCR2, ELOB, H6PD, INTU, PEBP4, PGLS, PHKA1, POLE3, RIPPLY1, RNF157, SIRPD, SLC25A1, TEAD1, TIMELESS, TMEM18, TNNC2, ZBTB40
